Source: Rummagene, which extracts columns of genes from supplementary tables. Genes are given as human symbols even where the study used another organism, and not in the table's order.

Genes (57): SMAD3, HSF2, SP1, MYC, RPS8, MZF1, CEBPB, HNF1A, RREB1, MAZ, MYB, MYCN, SEC22B, FOXP3, NFATC2, GATA3, PATZ1, E2F6, GTF2B, POU2F1, LMO2, RB1, GCM1, MAX, STAT1, ZBTB6, E2F4, E2F2, REST, KLF6, TFCP2, RUNX1, PPARA, ETS2, SMAD4, NFE2L2, NR2C2, RARA, NFE2, TCF3, E2F1, ARNT, ACTR1A, HSF1, ESRRA, NFKB1, NF1, NFYA, ZNRF1, CREB1, VDR, ELF2, GATA2, ATF3, TAL1, ATF6, YY1
Column: bjc2017420x4.docx-0-Transcription_factor
Caption: Click here for additional data file

Paper: PMC5765235
